Paper: PMC10722162
Source: Rummagene, which extracts columns of genes from supplementary tables. Genes are given as human symbols even where the study used another organism, and not in the table's order.

Column: fpsyg-14-1272293.nxml--Families_Codes
Caption: in participating in a six-month intervention and willing to sign the informed consent form (**Tables 1**)  Sociodemographic information about the 8 families participating in the researchConditionCompositionF1F25 aunts and niecesF3F4F5F6F7F8
Genes (6): ATP5PF F2 F3 F5 F7 F8
